Source: Rummagene, which extracts columns of genes from supplementary tables. Genes are given as human symbols even where the study used another organism, and not in the table's order.

Genes (995): HTRA1 HIP1R AFF1 NCK1 SSR1 TNKS2 BCAR1 SP5 ABCA1 RCVRN ANAPC15 BBS1 CEP295 IRX5 ALDOA EXOSC6 LPL ATXN2L RHOBTB1 SETD2 RPS10-NUDT3 TMEM81 RBM6 EIF3CL POM121 FAM180B PLA2G4B BHMT2 FEN1 PSMC3 NFAT5 ZNF594 RPS13 CPNE4 HPGDS MAZ PDHX C15orf61 CSTPP1 FAM13A ZCCHC8 CYB5D2 JMJD1C USP21 RBKS MARK4 CCND2 C4A FAM117A BMAL1 FTSJ3 DHX30 FZD9 BTNL2 ZNF235 PELO SOX7 CDC123 RASGRP1 TMCC2 IFT172 CERS2 SLC12A3 AQP5 SHARPIN CISD2 EIF2B4 ZNF267 PTPRJ GPC2 TRPS1 SFN DMWD BRMS1 SULT1A1 GTF3C2 HHEX PRAG1 TCF12 ORC4 EIF2B1 ZNHIT2 RSRC2 ABCB9 IDE GDPD3 KDM4B STAG3 POLR2A SCYL1 UBE2G1 NDUFAF1 NF2 PICALM LIN7C MEI1 FAM86B1 HPCAL4 MPHOSPH9 TCEA2 RPL22L1 ZNF334 BEND3 MANSC4 TSPAN8 SMIM29 SNF8 GIPR HLA-DPA1 DNAJB11 POLK CSTF1 NOTCH2 MRPL49 SIDT2 ALKBH5 EIF4A1 ZNF251 ZFP36L2 RRAGA PPIB TUBGCP4 GCNT7 ACTR2 GIP KLHL42 PVR MRPL52 PPP2R2C GATAD2A DPP4 NPC1 TAOK2 DRAP1 CCDC18 APOA4 PACSIN1 ARAP1 MRPS30 EHD4 B4GALT3 MAP1LC3A AZGP1 SNRPC CD33 TM6SF2 SLC16A9 CRTAC1 GPN2 NRBF2 BLTP3A ATPAF2 PRR14 AARS1 VGLL4 PIGV OPA3 BHMT PPDPF SPATA18 ITGA1 FOSL1 APOC4 SLC9B2 ZMAT5 CCND1 SRRM5 HDAC5 ZNF646 MYBPC3 ERCC2 STAT5A RFPL2 GOLPH3L ATP2A3 BLOC1S3 CALCOCO2 CKMT1A PTH1R ZNF512 CEP164 TAX1BP1 NUP88 KMT5A TRIM72 GPN1 MTMR9 HLA-DRB1 UBE2D3 ORC3 APOC1 STX10 PSMD14 HNF1B ANXA9 ERI1 ADCY5 HMG20A MACF1 PSMB9 OR8J3 NRXN3 FBXO46 PRC1 IQCH MPP3 ETS1 UBE2E2 ARFGAP2 PRKN KIFC2 SNX1 ACADS UPK3BL1 TOM1L2 INTS10 KATNAL1 RBL2 APOLD1 MAN2A2 MLX RETREG3 FBXL13 PCNX3 HLA-DQB2 SCIMP USP17L2 HLA-DQA2 RMC1 CTTNBP2 RSPO3 RTEL1 MAP1A YIF1A TAP1 TP53INP1 GLP2R NCOA6 HMGA2 PVRIG YJEFN3 APIP BCAM KPNA2 POP5 HNF1A ZNF593 KDF1 ZNF284 CYP26C1 ZDHHC24 HMGA1 MST1R ZNF296 KCNK7 EFEMP2 ZKSCAN1 KIF11 ATG4C INKA1 CDIPT TMEM106B TRIP6 C11orf68 GPSM3 NDUFAF6 DOCK7 GALNT2 AQP6 RP1L1 STAT5B MCM7 FAM185A PPIP5K1 ILRUN LAMTOR4 VKORC1 IGF2BP2 NUCB2 TH VPS33B RUNDC3A STRC HAPLN4 RAD23A PTPMT1 HLA-DRA PLEKHH2 NEUROG3 CD68 CCDC43 RELB FBXL22 SAT2 DDAH2 SYCE2 PSMC3IP LRRC2 C8orf82 JMJD7-PLA2G4B PILRB LRRC24 ANKFY1 UBE4A STARD10 ZZEF1 CALR EIF3C CDKN2A VEGFA SNAPC4 SPATA31H1 MAF1 MINDY1 SKIC2 SLC4A1AP NFATC2IP NKX6-3 ARID1A PURG SHMT1 WWP2 DSTYK ERCC1 ATRAID SLC1A4 ACP2 RMDN3 TUFT1 LRRC20 RTF2 NUPR1 CEBPB KBTBD4 GIN1 TONSL SPOP RPL8 P2RX7 MVP LRRC14 IL17REL PISD FRMD8 CPLX1 HMGCR DDX55 VWDE KTI12 EHBP1L1 TAPBP ANKRD31 ARHGAP39 ADAMTS4 MT2A RABEP1 CABP7 ANGPTL4 SLC33A1 PLEKHH3 KAT2A HSPA1L TMIE TRMT61A PAFAH1B2 FAM169A RPS10 DR1 RBMS1 SERTAD2 KRTCAP3 ZNF408 BACE1 RBM4B POLR1G DEUP1 QSER1 PSMD4 CSPG5 LEKR1 PRRT2 FCHSD2 CNTD1 SLC30A8 GRIN3B NDUFS3 ANKDD1B ZNF576 TAGLN NUSAP1 MAP3K11 TCF4 PSMA1 SAE1 NECTIN2 NCAN TMEM259 CCDC73 ZNF34 FBRS GATC KCNH4 SIK3 KAT7 TRAIP PSMD12 TBX6 SMCO4 PITPNM2 CABP1 PTPN23 WFS1 AKTIP CTSS INMT PACSIN3 APOC2 RAB3IL1 LRP4 FAM234A RELA COA8 LTBP3 RASSF1 INTS8 BCL2 STAG1 MKRN2 HROB ACVR1C PDE2A NAGLU MTRFR CIBAR1 F2 E2F3 SEC16B ATP5MC1 SREBF1 ST6GAL1 XKR6 FAIM2 MT1A FNDC11 LAT EPHA1 HSD17B1 CTSB GPSM1 EXOC6 NUDC FADS2 SLC7A7 HYAL3 KCNAB1 HLA-DRB5 MTMR3 CCDC62 TMCC1 EIF5A2 ZNF513 CENPE SNX17 CCDC88C GOLM2 LRRC17 SNX15 ANK1 AP4M1 APOE ARHGAP1 PIK3C2A BUD13 GADD45GIP1 MLEC CEP68 ZDHHC18 AP5B1 PINX1 PHOSPHO1 ONECUT1 MBNL1 TMEM185B PNPLA3 SLC24A4 GPX1 RAI1 ZC3H4 MACIR NR0B2 POLA2 SYTL1 MPP2 SPN EIF4A2 EED PLEKHA1 RAPSN MADD GGPS1 CCDC12 DRC3 SH3BGRL3 UBE3C UQCRB POLR2J2 ABCC5 INO80E GCDH TFAP2B SERPINB8 FAM89B CNTNAP1 RHOA SH2D2A TMEM170A ATG16L2 HLA-DMB SF3B2 CD2AP PHOX2A HAAO SPNS1 KCNJ11 SMARCAD1 PAGR1 TAP2 PRUNE1 ARMC10 GEMIN7 MAPK3 KIF22 ADAM10 HIRIP3 FAM171A2 RAB1A MLXIP CENPW FAU BBS2 ITGB6 CLN3 NOB1 ARL6IP4 LEMD2 HSD17B12 MPDU1 COBLL1 MTFP1 ATP6V0A1 CASP7 CELF1 G6PC3 SLC35G5 GAD1 CKM RPS6KC1 L3MBTL2 BDH2 EIF3M JAZF1 FSD1L CFDP1 SENP3 PPM1G DEFB134 PCCB DESI1 HSD3B7 DMGDH JMJD7 THADA JADE2 TRAPPC6A PPM1M GAL3ST3 AGFG2 SLC39A8 APOA5 POLR3H CERT1 CNPY4 DENR PAM PROX1 CTRB1 C17orf58 MLXIPL INSR FAF1 WDR7 PEAK1 IGF2BP1 PPP1R37 KAT8 MINDY2 SBNO1 PACRG TNFRSF11A RREB1 PLEKHF2 PSME3 PPP1R13L AMFR RNF5 ELP6 PIM3 CPEB3 AGBL2 FANCE PLXND1 HLA-DQB1 CNP APOA1 MRPS35 FAM209A CD164L2 CHADL RBM5 GNAS LYPLAL1 FARSA CPQ USP1 FAM167A SPRED2 SPTBN5 BRD2 SLC39A13 HNF4A UQCR10 FRMD5 IRGQ DPYSL5 JMY ZNF232 CTSW HNRNPC ARL15 MYRF PSMB8 NUDT3 DEPDC5 SGCB TNKS MAP2K5 WSCD2 ZMIZ1 CCR10 PCGF3 BMP8A CFL1 NFKB1 DTNB GHDC BTAF1 SCARA3 SPARCL1 CSDC2 NR1H3 STAT3 GPATCH3 SPPL3 SLC25A45 CDK2AP1 PDIK1L PLA2G4D BPTF ASPHD1 REEP3 CAPN1 HCRT SEC16A WDR97 TLCD3B CHRNE FIBP CFAP418 CTSK CCDC85B FADS3 C11orf58 ZNF705B HORMAD1 LTF CYP2D6 TUFM TAF6 OGFOD1 SHQ1 CRHR2 PPP4C ASIC1 CEACAM16 CYC1 CLPTM1 RBBP5 CEACAM19 RPA2 EML2 APOC3 RPAP1 SCD5 PPARG FNDC4 OPRL1 ZNRD2 TRIM13 TOMM40 ALS2CL SCAPER UQCC2 CLIP1 EXD1 HLA-DQA1 BDNF NUP160 GRN LCORL SLC44A1 SSR3 ZNF705G CDKN2B PPIP5K2 MUS81 POC5 ITIH4 ACE SH2B1 CSNK2B DHX8 CCNE2 AKAP6 ATP6V0A2 CASS4 CCDC83 NUP93 PRSS36 FTO BOLA2 HLA-DMA KNTC1 RALY ZNF652 SEMA3F ZNF517 RNASEH2C NPIPB7 COASY DCUN1D4 HORMAD2 NEFH SRGAP2 BCKDK UBE2Z ZPR1 CLPS MAU2 KIF9 CAMKK1 MRPL33 CENPF SCAP TMEM151A MARK3 DOC2A C12orf43 LRRC66 SCUBE3 TCTA SIPA1 LY6G5B MYO15A MTF2 KAT5 APOB ASCC2 TUBG2 RCCD1 POLR2J3 TEX15 NKPD1 PMPCA PPOX MFHAS1 MANBA GPAT4 CAMKV MAN2C1 USP44 PATJ WDR18 OR8U3 KLHL18 KLC3 CLASRP SPNS2 NPIPB9 CDKAL1 TSPAN3 TUBG1 CCDC6 GLIS3 CNN2 PABPC4 STMN3 INPP5E IGF2 VPS4B CARD9 NPRL3 HEMK1 TLE1 CDKN2C CLEC18A RTBDN SLC36A4 SLC2A6 KL RAB1B ZC3H7B MAST1 TIGD4 FADS1 ZFTRAF1 ITPKA INHBB CYP26A1 YWHAH LINGO1 NRBP1 SUGP1 TM7SF2 HERC1 FBXW7 DGKQ DYNC2LI1 ANKH SLC35G2 MC4R ZDHHC6 ATF6B ITGA2B TIPARP MARCHF7 PRIMPOL TXNDC12 SP2 TRA2B PCIF1 NQO1 ATP1B2 NBEAL2 STMN1 NT5C1A NCR3LG1 PSTPIP1 BAG6 HOXB2 ATP2A1 CGREF1 RTCB MARCHF5 PPIE CAVIN1 DRG2 ZNF771 CDKN1B LTK CFAP119 SLCO4C1 CD300LG BCL7B SLC38A11 TIMP4 SYMPK PYY EP300 BCL3 COMMD5 ARNT CEP85 PPIF CDCA5 GMPPB TCF7L2 OGFOD2 SLC35D4 SNX32 YPEL3 KCNQ1 PPP4R3A RECQL4 MSRA RFT1 MAPDA ARFIP1 SPI1 GCKR B3GALNT2 DNASE2 HMGN2 SKOR1 SEZ6L2 SFMBT1 P2RX4 SYVN1 UNC119B ARL2 BECN1 SULT1A2 MYL11 SLC9B1 DBF4B TIGD3 PILRA DRG1 MGA DGKB FBXO7 SSPN IL27 STX4 NDUFS2 HLA-DOA MSL2 TMEM219 TMED5 KLC1 SLC25A39 SART1 ALDH1A2 HAUS6 RPL10A GAL3ST4 ZNF668 RGS19 VPS51 NDUFS5 SAXO1 COG4 PDK2 PGS1 TCTN2 DDB2 TBCCD1 DNLZ ABCC8 LIMK2 TTLL6 MAPKBP1 RNF214 ESRP1 RNF123 CNIH2 CRIPTO GTF2H3 SPRY2 SLC33A2 TBC1D10B TTC39A KDM2B IER2 SEPTIN1 NXPH3 ZNF707 OXCT2 LTO1 TVP23B SLC5A1 VTI1A EYA2 ZSCAN21 DCAF16 KSR2 PTGFRN CENPU GID4 ERICH2 TRIM45 ORAI1 ZNF280D DXO TYRO3 MYL3 C1QTNF4 SLC22A3 WHR1 TMEM258 COX7A2L ARAP2 PPP2R3A PPP1R16A CXCL16 MTCH2
Column: 13195_2024_1609_MOESM6_ESM.xlsx-FUMA_all-symbol

Genes (994): ZMIZ1 CTRB1 DXO PSME3 ANK1 DOCK7 NKPD1 ADCY5 AKAP6 ZNF232 HORMAD1 PSMD4 PATJ ADAM10 CALR HLA-DOA APOE FBXL13 GOLPH3L BOLA2-SMG1P6 YIF1A ARAP1 C8orf82 ADAMTS4 CYP26A1 POLR2J3 POLR2A TYRO3 MAPK3 RAPSN CIBAR1 ITGA1 PPM1G NCR3LG1 CDKN2C FAM117A MAN2C1 HMGA2 AQP6 FCHSD2 ERCC1 TMEM219 ATG16L2 LPL NEUROG3 HNF4A TMED5 MACIR PHOX2A TM7SF2 NECTIN2 PPP4R3A GPN1 BMP8A FAM89B C17orf58 SNX17 UBE4A LRP4 TMCC1 HMGA1 JAZF1 MAST1 SULT1A1 HAAO NT5C1A DGKQ EIF4A2 STAT5B BEND3 RPS10-NUDT3 GEMIN7 SLC33A1 MAP1LC3A HLA-DRB1 NEFH NDUFAF6 SHARPIN ASCC2 CPEB3 LRRC17 RRAGA TCEA2 TSPAN3 FAM13A CD68 TCTA MANSC4 CCDC12 ZNF576 MYL3 BLTP3A ZNF334 CDCA5 SSR3 ITGA2B TRIM45 CKM ALKBH5 TOM1L2 TRAPPC6A EML2 JMY B3GALNT2 CCDC88C PLEKHH3 PCCB TMEM106B ATP6V0A1 CSNK2B PPP2R3A ZDHHC18 ZNRD2 DRAP1 SHQ1 RTEL1 CLIP1 SLC36A4 OR8U3 STX4 PPDPF RNASEH2C PLXND1 MRPL33 ORAI1 RECQL4 PITPNM2 TRPS1 SERTAD2 LRRC66 HNRNPC IFT172 NAGLU HLA-DMA PAM FADS2 CD33 DRG2 CFAP418 ARFIP1 WDR18 SPATA31H1 HOXB2 EYA2 CRTAC1 CNN2 PPP2R2C RAD23A HCRT DHX8 CNP FAM169A MYBPC3 SH3BGRL3 PCNX3 CGREF1 APIP MRPL52 GGPS1 VPS33B WDR7 LIN7C IGF2BP1 AGFG2 SETD2 MAP1A GOLM2 SPATA18 KAT8 APOA1 MTFP1 PGS1 NRXN3 LAT TIMP4 UPK3BL1 PEAK1 ATP2A3 PSMB9 GID4 FAIM2 LTO1 SPOP RFT1 STAG3 SLC35D4 DRG1 CEP295 SH2D2A PRKN RREB1 ZC3H4 CELF1 ATF6B MBNL1 ATG4C FAM171A2 MYO15A BCL2 ALDOA DBF4B RBM6 RCVRN PICALM SCAP NUPR1 RAB3IL1 SFMBT1 TEX15 ARNT YWHAH ST6GAL1 MAF1 ANGPTL4 RUNDC3A HSPA1L SLC12A3 NCOA6 MPP3 AP5B1 C15orf61 HSD3B7 WDR97 INKA1 YJEFN3 TMCC2 POLA2 TNKS2 PSTPIP1 ARAP2 HPCAL4 TRIM13 OGFOD2 MT1A CASP7 ATXN2L CLPS PLEKHA1 BRD2 TH MTMR3 ELP6 RASSF1 DCAF16 OPRL1 TP53INP1 NUSAP1 HLA-DPA1 LINGO1 SOX7 CCNE2 LYPLAL1 FAF1 KPNA2 CHRNE BTNL2 C11orf68 NUDT3 CYC1 SH2B1 CFDP1 SKIC2 FRMD5 CLN3 CNTD1 MLEC CCDC43 CD164L2 DEFB134 PSMB8 DMWD BDH2 MPHOSPH9 STAG1 HNF1A CDK2AP1 ZDHHC6 FOSL1 FSD1L LAMTOR4 FAM180B MLXIP SEMA3F PROX1 HAPLN4 PLEKHF2 ALS2CL CNIH2 GHDC MLXIPL PPP4C TCF7L2 PTPRJ PDIK1L ATRAID PTPMT1 FAM86B1 BRMS1 ZNHIT2 NBEAL2 C11orf58 TONSL IRX5 SIK3 PPOX RHOA ZNF284 DCUN1D4 MKRN2 MSRA TSPAN8 NCK1 MGA FADS3 PRAG1 RSRC2 TIGD4 MADD HMGCR TMEM185B ACADS P2RX4 NR0B2 ZNF512 TBX6 MAPKBP1 BBS2 IQCH PTGFRN PISD DNLZ CYB5D2 SP2 POLR2J2 HYAL3 HPGDS ZNF34 PVRIG GDPD3 MUS81 EIF3M ZNF251 TUBG2 GCKR TVP23B FEN1 LTBP3 COA8 ZNF513 FIBP SMCO4 CABP1 ERICH2 MC4R NDUFS2 RHOBTB1 PMPCA ZKSCAN1 MINDY1 SART1 RAI1 JMJD1C CEP164 LTK IGF2 TRIP6 DDAH2 NPC1 SLC39A8 MAP3K11 COBLL1 MARCHF7 FTO SAXO1 INHBB GALNT2 KBTBD4 CKMT1A SYMPK ITPKA ZNF652 APOC4 ZDHHC24 PAGR1 SNF8 MYL11 MARCHF5 SREBF1 SLC2A6 GIP CD300LG SRRM5 MRPL49 GPX1 GRN MYRF ANAPC15 TIGD3 ANKFY1 SNX1 SLC9B1 ESRP1 INSR AKTIP FAM209A P2RX7 FAM234A AARS1 FBXO46 CENPE NF2 TXNDC12 C4A GRIN3B LY6G5B FNDC4 CSTPP1 ZC3H7B PAFAH1B2 TRAIP SNX32 G6PC3 PINX1 SLC35G5 PSMC3IP TAF6 ABCA1 UNC119B LRRC14 SUGP1 IRGQ NUP93 ARID1A ACVR1C TCF12 BCL3 GCNT7 INMT AQP5 SNRPC KIF22 GIPR KAT5 PIGV SSR1 DSTYK BPTF RNF123 RETREG3 HAUS6 SYTL1 UBE3C TAOK2 SYCE2 CTTNBP2 EIF3C CEACAM19 NUP88 INO80E PIK3C2A BTAF1 MRPS30 SF3B2 ACE TNFRSF11A MAU2 RBKS NCAN SSPN WWP2 SRGAP2 TM6SF2 EFEMP2 PABPC4 PACSIN3 JADE2 CDKN2A LEMD2 CHADL UBE2D3 DDX55 EIF3CL OR8J3 CPNE4 TAP1 ZNF646 HLA-DQA2 MTRFR CENPU APOC3 SLC30A8 BHMT2 KCNH4 ORC4 DMGDH DPYSL5 RMDN3 SEC16B BUD13 SLC25A39 KCNQ1 DEPDC5 VWDE CAMKK1 IDE RABEP1 RPS13 ANKDD1B STAT3 SCIMP SLC9B2 RGS19 HTRA1 KIF11 F2 VPS51 CCND1 ASIC1 CDIPT LCORL PILRB CLPTM1 RELB L3MBTL2 RPA2 TTC39A COASY SCUBE3 LTF BACE1 USP44 TUBG1 AMFR DHX30 REEP3 PPP1R37 CNPY4 CISD2 NDUFS3 CD2AP ANXA9 ARMC10 SPRED2 CRIPTO NQO1 ZNF593 HSD17B1 AGBL2 CLASRP ARL15 PDHX NFKB1 SAE1 EIF4A1 SLC35G2 PPIP5K1 ZZEF1 EIF5A2 CDKN1B CEP85 PLA2G4D XKR6 SPARCL1 SCARA3 LIMK2 VEGFA INTS8 HLA-DRA SGCB SLC16A9 EIF2B1 CEACAM16 HLA-DMB CARD9 STRC GPN2 MACF1 CENPF MANBA EPHA1 NRBF2 SCYL1 EXD1 FBXL22 NPRL3 CEBPB MTMR9 GTF3C2 FTSJ3 NUDC TAPBP ACTR2 APOA5 GATAD2A ETS1 ZNF408 RAB1B BMAL1 TMEM170A CRHR2 RPL8 APOC1 SENP3 TOMM40 PSMD14 CAVIN1 KLC1 SLC4A1AP CYP26C1 MTCH2 DOC2A DESI1 CEP68 RP1L1 PPP1R13L RBM4B CFAP119 CAPN1 PRSS36 NFAT5 MAZ RPL22L1 UBE2E2 ZNF235 GTF2H3 CABP7 MARK4 MLX CSTF1 CAMKV DEUP1 GMPPB SHMT1 GNAS KDF1 CCDC85B SULT1A2 B4GALT3 MSL2 NDUFAF1 VKORC1 SFN POLR3H CASS4 DRC3 TBCCD1 ZNF594 UQCRB BDNF TUFM KCNAB1 PILRA DYNC2LI1 SNX15 CCDC6 BCL7B EP300 RFPL2 GADD45GIP1 ABCC5 PCGF3 TLCD3B POP5 ZPR1 CXCL16 KLHL42 SIPA1 CTSS PACSIN1 PELO ITIH4 CYP2D6 RASGRP1 MCM7 KRTCAP3 FNDC11 GIN1 KDM2B CCR10 SCAPER TFAP2B QSER1 ZMAT5 HLA-DRB5 GATC CERT1 RAB1A FBRS POM121 NOTCH2 MVP PPM1M ZNF280D WSCD2 PLA2G4B ATP1B2 TAGLN NR1H3 CENPW UQCC2 OGFOD1 CCDC62 MST1R PPIB VPS4B UQCR10 DNASE2 TLE1 UBE2Z SLC7A7 WHR1 ABCB9 TBC1D10B PACRG SLC22A3 AFF1 STMN1 JMJD7-PLA2G4B ARHGAP1 SPNS2 EHD4 SLC1A4 ACP2 HNF1B PPARG DPP4 BHMT DDB2 KDM4B ALDH1A2 RBBP5 MAP2K5 TRMT61A PTH1R KAT2A FARSA BCAM SPN SPRY2 CCND2 ANKH SCD5 ONECUT1 LRRC20 NPIPB9 PYY STAT5A HHEX SPPL3 AZGP1 PPIF CFL1 SLC24A4 VTI1A HEMK1 CTSB ARL2 FAM185A CALCOCO2 KCNK7 RTCB BBS1 RTF2 AP4M1 IL17REL RALY RTBDN PVR KIF9 PPIP5K2 CSPG5 EED PHOSPHO1 DENR STARD10 NPIPB7 RBMS1 DR1 ZNF267 ZNF705G MRPS35 GPATCH3 USP1 KLC3 ATP5MC1 USP17L2 MAN2A2 HLA-DQA1 NXPH3 KAT7 EHBP1L1 TNKS ZNF517 GPAT4 CLEC18A CCDC83 BAG6 FZD9 JMJD7 COMMD5 PRUNE1 MTF2 DGKB DNAJB11 ZNF296 TRIM72 CDKN2B COX7A2L SLC44A1 TRA2B NUP160 INPP5E CPLX1 SLC38A11 CDC123 ERI1 TMEM259 INTS10 C12orf43 RNF5 PRC1 TMEM151A SLC39A13 PDK2 SLC33A2 SLC25A45 VGLL4 APOB ZNF707 IGF2BP2 PPP1R16A KIFC2 SMARCAD1 HERC1 KMT5A MPDU1 COG4 GLP2R OPA3 TAP2 SAT2 HMGN2 STX10 YPEL3 BCKDK SPTBN5 HROB IER2 PSMC3 TUFT1 ATP6V0A2 MPP2 RPS6KC1 ARFGAP2 MAPDA APOA4 SYVN1 HMG20A ABCC8 UBE2G1 TMIE HLA-DQB2 ITGB6 SIDT2 CTSW ZNF705B NKX6-3 HDAC5 ARHGAP39 NDUFS5 RPAP1 OXCT2 TMEM81 EXOSC6 GAL3ST3 GAL3ST4 ASPHD1 TUBGCP4 ZNF668 MT2A NRBP1 RBM5 CSDC2 SNAPC4 LRRC24 MFHAS1 ORC3 APOLD1 BLOC1S3 KATNAL1 RMC1 PURG PSMA1 TCF4 ATPAF2 SPNS1 KNTC1 CNTNAP1 PDE2A POLK PIM3 ZFTRAF1 PCIF1 TTLL6 FAM167A FADS1 ZCCHC8 POC5 ARL6IP4 ANKRD31 ERCC2 KTI12 C1QTNF4 FBXO7 SMIM29 EXOC6 WFS1 FRMD8 HSD17B12 EIF2B4 LRRC2 LEKR1 TCTN2 GLIS3 RPL10A KSR2 ZSCAN21 TAX1BP1 STMN3 ATP2A1 NOB1 KLHL18 RSPO3 RCCD1 E2F3 FBXW7 GAD1 APOC2 SP5 PTPN23 PLEKHH2 RELA PRR14 FANCE HLA-DQB1 HIRIP3 SPI1 NFATC2IP BECN1 PRIMPOL DTNB SLC5A1 BOLA2 HORMAD2 CPQ CCDC73 FAU BCAR1 GPC2 PRRT2 MINDY2 RNF214 ILRUN SBNO1 POLR1G PSMD12 HIP1R ZNF771 USP21 RPS10 KL RBL2 THADA GPSM1 CDKAL1 GCDH SLCO4C1 SEC16A KCNJ11 MARK3 TMEM258 PNPLA3 SERPINB8 SEZ6L2 NUCB2 ZFP36L2 CERS2 GPSM3 CTSK CCDC18 PPIE SKOR1 IL27 TIPARP
Column: 13195_2024_1609_MOESM6_ESM.xlsx-FUMA_all-HUGO

Genes (19): TOMM40 SLC39A13 CLASRP EML2 MTCH2 CSTPP1 NDUFS3 PHOSPHO1 FAM180B GIPR CLPTM1 MADD CELF1 APOC1 APOE ARHGAP1 PTPMT1 NECTIN2 PSMC3
Column: 13195_2024_1609_MOESM6_ESM.xlsx-19_FUMA_overlapping-FUMA_overlap_AD_SID

Genes (219): KANSL1 AXL SHISA4 ZSCAN26 PHB1 LSM12 JMJD1C MINK1 EHMT2 CAMTA2 SKIC2 MARK3 ENO3 NKAPL GTPBP1 UBE2L3 POU5F1 BLNK CTSH ATPAF2 GIPR ZNF3 ZNF227 MYO15A GPANK1 RNF43 CRHR1 HLA-B ITGAX TMEM219 DMPK RAI1 CD19 LYN CEACAM19 SUN2 SNRPC NECTIN2 APOBEC2 CLPTM1 CELF1 CCDC6 KBTBD4 PRSS36 MALT1 ILRUN CHRNE SYMPK SLC39A13 DMC1 CPNE7 PPP2R3A HLA-DQB1 FGFRL1 FOSL1 TOMM40L SPATA33 KCNK16 TRMT61A R3HDM4 ABHD16A SPPL2C RAPSN ACE ZKSCAN1 TBX6 FAM227A ANKHD1 TMEM175 SLC44A4 C1QTNF4 MAPK8IP1 DDX17 WHR1 DRC3 HLA-DRA HLA-DRB1 PHOSPHO1 KDM4B AKT3 NR1I3 UNC5CL ASPHD1 MAPT FAM180B PEMT NCK1 CLASRP MYO5C LY6G5C MADD CCDC62 IL34 CTSW RTN2 ZSCAN23 PTPMT1 PSORS1C2 NRBF2 RSPH6A IQCK CBY1 YPEL3 CSNK2B TOM1L2 METAP2 FBXL19 BLTP3A PSMC3 SETD1A HEY2 CPSF6 TMOD4 TAOK2 DNAJC11 ITGA2B NDST3 APOC1 THAP3 APOE SIX5 SNX32 BCKDK MUC21 LY6G5B TAF6 TSBP1 LILRA5 NDUFS2 TLCD3B SLC38A12 SCAPER AGBL2 SNRPD2 LRRC37A DOC2A TMEM106B SPARCL1 INO80E KAT8 CSTPP1 DMWD DRG2 ENAH ZSCAN31 NDUFS3 HSPA4 CKB FAF1 DGKQ PLEC CHMP1A ADAMTS4 BTNL2 ARHGAP1 ZKSCAN4 ATXN7L1 QPCTL BST2 BAG6 FKBP5 ZNF646 BCL7C CYP21A2 TMEM184A KLC1 SREBF1 EPHB4 VPS37B RAB8B ALDOA FNBP4 SPI1 INAVA GPATCH8 NUP160 MSL2 NPFFR1 TOMM40 DARS1 SHARPIN ZAN SLC35G2 TNXB ZKSCAN3 HLA-DQA1 C1orf185 GDPD3 PI4KB LRCH4 DPEP1 WDR20 TOMM22 PRSS53 MEIOSIN NF1 KCTD13 TAP2 FBXO46 PLEKHA1 LILRB2 VKORC1 TMEM101 PRRC2A EML2 LACTB FIBP NOTCH4 PITPNC1 ZNF226 RNF103-CHMP3 MARK4 MYBPC3 STH HIP1R GID4 PPP4C MTCH2 ZNF652
Column: 13195_2024_1609_MOESM7_ESM.xlsx-Blad1-input_gene

Genes (157): INSR EML2 ANKHD1 CELF1 WDR20 TAP2 QPCTL LSM12 ITGA2B KANSL1 ALDOA AXL MYO5C BTNL2 CBY1 CLASRP KLC1 KAT8 PLEKHA1 INS SNX32 DMPK IL34 HLA-DRB1 SREBF1 SPARCL1 ESR1 CPNE7 TBX6 MALT1 ENO3 KCTD13 SIX5 KDM4B CSTPP1 DGKQ SETD1A DMWD HLA-DRA ZKSCAN3 FIBP POU5F1 MAPT GDPD3 JMJD1C CSNK2B THAP3 PPP2R3A TMOD4 NKAPL ACE MARK4 METAP2 DARS1 TMEM184A LYN HLA-DQA1 FOSL1 BIRC2 MAPK8IP1 TMEM219 BLNK PHB1 PDE3B STH INO80E SKIC2 TOMM40L ZNF652 RAPSN NCK1 FGFRL1 CCDC6 CPSF6 PRRC2A DDX5 SUN2 APP DDX17 LILRB2 CD19 CHRNE NDUFS3 RNF43 BAG6 NDUFS2 MSL2 HLA-DQB1 ITGAX SCAPER HEY2 UNC5CL GRN NR1I3 ZKSCAN1 BIRC3 DRG2 ZSCAN23 LRCH4 CCDC62 PHF20 CKB DNAJC11 CLPTM1 NDST3 CHMP1A MTCH2 SNRPD2 GPATCH8 MARK3 APOC1 VKORC1 PPP4C TOMM22 SNRPC TMEM106B FKBP5 NOTCH4 TOMM40 SYMPK LACTB BCL7C YPEL3 SPI1 PI4KB HLA-B SHARPIN MADD FNBP4 BLTP3A HSPA4 AKT3 FBXL19 NF1 PEMT GPANK1 EPHB4 TAOK2 EHMT2 TAF6 HIP1R PTPMT1 ASPHD1 CRHR1 MINK1 FAF1 NUP160 GTPBP1 ZKSCAN4 APOE RTN2 NECTIN2 ARHGAP1 PSMC3 ENAH PLEC ADAMTS4
Column: 13195_2024_1609_MOESM10_ESM.xlsx-Blad1-Gene

Genes (10): FKBP5 AXL SHARPIN NDUFS3 LILRB2 IL34 MARK4 TMEM106B SPI1 TMEM219
Column: 13195_2024_1609_MOESM11_ESM.xlsx-Blad1-Landscape_protein

Paper: PMC11514822 (part 2 of 2)
